Source: Rummagene, which extracts columns of genes from supplementary tables. Genes are given as human symbols even where the study used another organism, and not in the table's order.

Genes (17): GLIPR1L2, NCOR2, PSMA8, DPPA5, VAMP5, SHCBP1L, CRTAC1, COL9A3, CCDC17, LHX3, HTRA4, GALNT9, TEX26, DNAH1, CERS2, CRISP2, LGALS8
Column: 13148_2019_684_MOESM3_ESM.xlsx-Supp_Table_3-Unnamed_7
Caption: of Ontario Neurodevelopmental Disorders (POND) Network and the Simons Simplex Collection (SSC) (Additional file **3**)  Table S1. Demographic information for heterogeneous ASD cases and age- and sex-matched neurotypical controls. Table S2. Number of probes removed and remaining for analysis following quality control. Table S3. List of overlapping DMRs for 16p11.2del. Table S4. List of overlapping DMRs for CHD8+/−. Table S5. List of samples extracted from GEO database and respective 16p11.2del and CHD8+/− signature scores for specificity analysis. All sample data are from blood and from individuals with known ages < 50 years old. Table S6. List of significant (q < 0.05, |Δβ| ≥ 5%) sites in 16p11.2del DNAm signature. Table S7. List of significant (q < 0.05, |Δβ| ≥ 5%) sites in CHD8+/− DNAm signature. Table S8. GO Biological Process enrichment terms following GREAT enrichment analysis of differentially methylated genes in 16p11.2del DNAm signature. Table S9. GO Biological Process enrichment terms following GREAT enrichment analysis of differentially methylated genes in CHD8+/− DNAm signature. (XLSX 156 kb)

Genes (52): F10, SIAH3, AMN, CDX1, IGF2BP1, WNT9B, ATG16L2, MDC1, PER3, PALMD, MLNR, MROH6, ZNF264, MDFIC, CACNA2D2, ELMO3, GEMIN7, DNAH1, PPARGC1A, LMBR1L, SULT2B1, PLXNB2, KMT5B, TMPRSS12, USP18, SOX9, ARPC1B, MON1A, FBXO47, NPAS3, CFB, TMEM190, PLA2G3, TLE2, ZBTB46, KLHL31, ULK2, NLGN2, LYPD3, SYTL1, SALL4, SIGIRR, RFTN2, CD47, TLX1, GABBR1, MIB2, VPS37B, MINPP1, MAMSTR, CACNB4, TVP23A
Column: 13148_2019_684_MOESM3_ESM.xlsx-Supp_Table_4-Unnamed_7

Genes (33): STX1B, RBPMS2, CRABP2, ATP8B3, MIS18BP1, LRRC47, SORCS2, NOTCH4, SHCBP1L, ACRBP, IGSF9B, GLT1D1, GLIPR1L2, COL9A3, TEX26, NR5A1, DPPA5, UQCC4, ZNF232, C20orf96, NTMT1, CCDC17, GALNT9, VAMP5, SLC6A19, PLEKHM2, MYCBPAP, ZNF606, CRTAC1, CCDC9, RBM46, FBRSL1, DNAH1
Column: 13148_2019_684_MOESM3_ESM.xlsx-Supp_Table_6-Unnamed_5

Genes (130): C5orf34, MLNR, STX1B, BCL6B, BSCL2, SERGEF, ABHD1, PHAX, CD274, PHYKPL, TIE1, LMBR1L, ZNF264, LMO4, USP18, FAM163A, FCHSD1, SYTL1, MIER3, SRGAP1, TMPRSS12, PPP2R3A, KLHL31, SYCE1L, ZNF814, PLXNB2, THSD4, IBTK, TRIM46, ATP9B, ZNF551, MCU, SLC7A14, SCMH1, USP44, SLC19A3, SOX9, CDH4, KHDC4, ARPC1B, TLX1, RBM25, ATAD3C, ITGA2B, SALL4, TBC1D32, APCDD1, SCUBE1, ZC3H4, QNG1, HSPA4, CAP2, MGMT, MRPL1, MDC1, PNMA1, F10, PIK3R6, MYH7B, N4BP1, TRMT11, ATG16L2, CCNH, SOBP, SAYSD1, LSG1, SIAH3, USE1, PRICKLE2, HAS1, TVP23A, C17orf75, ZBTB46, SLC25A42, TENM4, PER3, NLGN2, FAM20B, ZNF76, EXD3, PRSS27, NUDC, VPS37B, CELF3, FBXO47, CLIC6, RFTN2, ERGIC1, ARHGEF28, TNRC6B, RDX, TRIP6, AHDC1, ANKRD31, SLC11A1, CLK4, MYEF2, SMIM15, HDHD2, VANGL1, WNT9B, FSTL1, PRKCH, EPS8L2, DNPEP, SHROOM3, CHD8, HSPA12B, EXOC3L2, TMEM39A, GDF11, ELMO3, LYPD3, PPARGC1A, ZNF787, CDX1, SIX4, SLC30A10, OXR1, SAMD8, ARHGDIA, PIGM, TMEM190, NOLC1, TMPRSS13, PLA2G3, DNAH1, OSTM1, CKS2, MINPP1
Column: 13148_2019_684_MOESM3_ESM.xlsx-Supp_Table_7-Unnamed_5

Paper: PMC6636171
